Paper: PMC5640240 (part 1 of 5)
Source: Rummagene, which extracts columns of genes from supplementary tables. Genes are given as human symbols even where the study used another organism, and not in the table's order.

Column: ppat.1006668.s014.xlsx-Supplementary_Table_5-Gene_symbol; ppat.1006668.s012.xlsx-VoomSeparateCB_BETA3_mclust_mer-Gene_Symbol; ppat.1006668.s013.xlsx-BETA3-951_common_elements_in_shEP400-2_BETA_shEP400-3_BETA_and_shMYCL_BETA
Caption: of 951 genes showing greater than 2-fold downregulation due to shMYCL (S8 Fig and **S5 Table**)  Fold changes of the BETA3 genes in response to shEP400 and shMYCL.(XLSX)  Click here for additional data file
Genes (934): ABCA2, ABCE1, ABCF1, ABCF2, ABCF3, ACACA, ACBD5, ADAM15, ADAR, ADCY9, ADISSP, ADM2, AEBP1, AFMID, AGPAT1, AHSA1, AIFM1, AIMP2, AIRIM, AK1, AKAP1, AKAP8L, AKT1S1, ALAS1, ALDH1B1, ALDH1L2, ALG3, ALKBH2, ALX3, ANAPC13, ANKRD13A, ANKRD65, ANP32E, AP1M2, AP5M1, ARHGAP23, ARHGAP35, ARHGAP9, ARHGDIG, ARMC6, ARMH4, ARPC5L, ASF1A, ASNS, ATAD3A, ATAT1, ATOH7, ATP1A3, ATP5F1B, ATP5ME, ATP5MK, ATP5PF, ATP6V0E1, ATP6V1A, ATPSCKMT, ATXN2L, B4GALT3, BAG1, BAG2, BAG6, BANP, BAX, BCL7A, BDH1, BFAR, BKGD, BOLA3, BRIX1, BROX, BRSK1, BTBD1, BTF3, BUB1B, BYSL, C1QBP, C5orf24, CACNA1A, CACYBP, CALM1, CALY, CAMK1, CAMLG, CASC3, CBX8, CCDC110, CCDC121, CCDC28B, CCDC47, CCDC51, CCT3, CCT5, CCT6A, CCT7, CCT8, CD164, CDC123, CDC34, CDC73, CDK4, CDK8, CDV3, CECR2, CELF1, CEP41, CEP68, CFAP68, CHAC1, CHAC2, CHAMP1, CHD7, CHERP, CHRNA3, CHRNB2, CHST8, CIMIP2C, CIPC, CIZ1, CKS1B, CLDN7, CLK2, CLNS1A, CNBP, CNOT12, CNOT9, COA4, COA7, COASY, COMT, COX5A, COXFA4L2, CPSF3, CRAMP1, CSDE1, CSNK1A1, CSNK1D, CSNK1G2, CSTF3, CTR9, CUTA, CYP51A1, DAGLB, DCAF1, DCAF13, DDB1, DDN, DDX19B, DDX20, DDX21, DDX5, DDX50, DDX54, DDX56, DENR, DESI1, DHX16, DHX30, DHX33, DHX37, DIPK1B, DLAT, DLL3, DLL4, DLX3, DLX4, DNAAF2, DNAJA2, DNAJA3, DNAJC10, DNAJC12, DNM1, DPH2, DPM3, DTD1, DTX1, DUS1L, DUSP2, DUSP7, DYNLL1, E2F4, EAF1, ECE2, ECHS1, EEF1A1, EEF1B2, EEF1G, EFNA2, EFNA3, EHMT2, EI24, EIF1AX, EIF2AK1, EIF2B5, EIF3B, EIF3E, EIF4A2, EIF4B, EIF4E, EIF4EBP1, EIF4G1, EIF4G2, EIF5A, ELAPOR2, ELAVL1, ELL3, ELOA, EML3, ENO1, ENTR1, ENTREP3, EPB41, ERH, ESF1, ESRP2, ESRRA, ESRRB, ESS2, ETF1, ETV6, EXOC3L1, EXOSC2, FABP5, FADS1, FAHD1, FAM162A, FAM216A, FAM220A, FAM229B, FARSA, FARSB, FASTKD5, FAU, FBLL1, FBRS, FBRSL1, FBXL19, FBXL20, FEM1A, FEV, FHL3, FHOD1, FKBP10, FKBP4, FKBP7, FLAD1, FOXN3, FRAT2, FTL, FUT1, G3BP1, G3BP2, GALK2, GAMT, GART, GBA1, GCLM, GDF11, GDPD1, GEMIN2, GEMIN5, GET1, GGPS1, GLB1L2, GLTP, GNB1L, GNB3, GNG8, GNL2, GNL3, GNL3L, GOT2, GPHN, GPI, GPNMB, GPR162, GPR173, GPR19, GPR62, GPT2, GRIK5, GRIN2D, GRINA, GRM4, GRPEL2, GRWD1, GTF3C2, GUCY1A1, H2AZ2, HAX1, HDAC2, HDGFL3, HDHD5, HEATR1, HERPUD1, HMGA1, HMOX1, HMOX2, HNRNPA1, HNRNPC, HNRNPH3, HOOK2, HOXD3, HPDL, HS3ST5, HSBP1, HSD11B1L, HSD11B2, HSD17B1, HSD17B10, HSD17B6, HSPB1, HSPBP1, HSPD1, HSPE1, HTATIP2, IARS1, IFI30, IFNAR1, IFRD2, IGDCC3, IGFBPL1, IL17RE, IMP3, IMPDH2, INA, INHBE, INSM1, INTS5, IPO4, IREB2, IRGQ, ISCU, ISOC2, IST1, ITSN1, IVNS1ABP, IWS1, JPH1, KARS1, KBTBD6, KCNN4, KCNQ1, KCNQ2, KCNQ4, KCTD21, KDELR1, KDM1A, KDM6B, KEAP1, KGD4, KIAA0586, KIF20A, KIF5C, KPNA2, KPNA3, KPNA5, KPNA6, KRI1, KRTCAP2, KXD1, LARP1, LARS1, LETM1, LIG3, LIMK2, LIPE, LIX1L, LMTK1, LONP1, LRP1, LRP5, LRRC41, LRRC58, LRRC61, LRRC8D, LRRFIP1, LTAP1, MACO1, MAGOH, MAPK12, MAST1, MAST3, MATR3, MAX, MCRIP2, MCTS2, MDM2, MED1, MEMO1, METTL26, MEX3A, MFAP2, MFN2, MFNG, MIEF1, MLF2, MLLT11, MLST8, MLX, MLXIP, MMACHC, MOB3A, MON1A, MRGBP, MRPL12, MRPL17, MRPL19, MRPL20, MRPL3, MRPL30, MRPL37, MRPL42, MRPL44, MRPL47, MRPS16, MRPS18C, MRPS21, MRPS34, MRPS35, MRPS7, MSI2, MTA1, MTHFD1, MTNAP1, MTPAP, MTX1, MXD1, MYBBP1A, MYL6B, MYLK3, MYPOP, MYT1, NAA15, NAA25, NAA50, NAAA, NABP2, NACA, NACC1, NAE1, NANOS3, NARS1, NARS2, NAT10, NAV2, NCAM1, NDC1, NDUFAB1, NDUFAF4, NDUFAF6, NDUFAF8, NDUFS1, NDUFS5, NDUFV3, NECAP1, NEFH, NEK3, NEK6, NEMF, NEUROD2, NF2, NFE2L2, NFE2L3, NFX1, NGB, NHLH1, NHP2, NIFK, NIPAL3, NIPSNAP1, NKAPD1, NLGN2, NLN, NLRP1, NME1, NME4, NME7, NMNAT2, NOB1, NOL4L, NOL6, NOL7, NOL8, NOLC1, NOP16, NOP2, NOP58, NOTUM, NPFF, NQO1, NR1D2, NR1H2, NR2F6, NSUN6, NTHL1, NUAK2, NUDT5, NUP88, OGDH, OGFR, OSGEP, P4HTM, PA2G4, PACSIN1, PAFAH1B2, PAFAH2, PAICS, PAIP1, PAIP2, PAK1IP1, PALD1, PARP2, PATZ1, PBXIP1, PCGF6, PCNP, PCSK6, PDAP1, PDCD11, PDCD2L, PDE12, PEBP1, PEX13, PEX5L, PFDN2, PGAM1, PGAM5, PHB1, PHF14, PHF20, PHF23, PHLDA2, PIGM, PIK3C2B, PIMREG, PKN1, PLEKHA3, PLK3, PLPBP, PLPPR3, PMPCA, PMVK, PNPO, PODN, POFUT1, POLR1A, POLR1B, POLR1C, POLR1E, POLR1H, POLR2B, POLR2D, POLR2H, POLR2I, POLR2K, POLR3A, POLR3E, POLR3G, POLR3H, POP1, POP7, POU2F1, POU3F3, POU4F1, PPA1, PPARGC1B, PPAT, PPFIA3, PPIL1, PPM1D, PPP1R14B, PPP1R15B, PPP1R9B, PPP2R2C, PPP2R5E, PPP4R3B, PPP6R3, PPRC1, PPTC7, PRDX1, PRELID1, PRMT1, PRMT3, PRMT5, PRMT7, PRORP, PRPF19, PRPF31, PRPSAP1, PRR15L, PRRT3, PRSS8, PSAT1, PSEN2, PSMA3, PSMA4, PSMB2, PSMB6, PSMD11, PSMD2, PSMD4, PSMD7, PSME2, PSME3, PSPH, PTCD3, PTGES2, PTPN11, PTRH2, PUM2, PURB, PWP2, PYCR1, PYGO2, R3HDM2, RAB25, RAB7A, RABEPK, RACK1, RARS1, RASA1, RASD2, RASL10B, RBBP4, RBM12, RBM15B, RBM3, RBPJ, RCC1, RCC2, RCOR2, RDH11, REPIN1, RGS11, RIMKLA, RIMS3, RIOK1, RIOK2, RIPOR1, RMND1, RNF115, RNF157, RNF214, RNF40, RNF41, RNF44, RNF6, RO60, RPF2, RPL19, RPL29, RPL38, RPL6, RPL7A, RPL7L1, RPRD1A, RPS11, RPS19BP1, RPS2, RPS26, RPS27A, RPS6KB1, RPUSD1, RRN3, RRP12, RRP1B, RRP9, RRS1, RSL1D1, RSL24D1, RTN4, RUFY1, RUVBL2, SACM1L, SAMD4B, SAPCD2, SARM1, SART3, SATB2, SCAMP1, SCAMP3, SCAMP5, SCO2, SCRT2, SDHB, SDHD, SEC24A, SEMA6C, SENP3, SEPHS2, SERBP1, SET, SETD7, SF3A1, SF3A3, SF3B3, SFPQ, SHANK1, SHANK3, SHB, SHC1, SHMT2, SIPA1L3, SKIC3, SLC16A1, SLC17A6, SLC1A5, SLC25A38, SLC25A44, SLC2A6, SLC35A4, SLC35B1, SLC35F2, SLC38A1, SLC39A10, SLC39A6, SLC3A2, SLC43A1, SLC43A3, SLC50A1, SLC7A5, SLC7A6, SLCO4A1, SLIRP, SMARCA4, SMPDL3B, SMU1, SNCB, SNF8, SNRNP40, SNX14, SNX27, SOCS4, SOD2, SPIN3, SPOP, SPRYD4, SRFBP1, SRP68, SRP72, SRSF1, SRSF9, SRXN1, SSH3, ST3GAL1, STAT5B, STC2, STIP1, STK17A, STRAP, STXBP4, SUMO3, SUPV3L1, SURF2, SURF6, SV2A, SYMPK, SYN1, TADA3, TAF13, TATDN1, TBC1D4, TBL1X, TBR1, TBX20, TCOF1, TCP1, TCP10L, TDG, TERF2IP, TFAP4, TFRC, TGFBR3L, THBS3, THNSL1, THOC5, TIGD1, TIMM13, TIMM44, TIMM50, TIMM8B, TIPIN, TLCD3B, TLE3, TM6SF1, TM7SF2, TM9SF4, TMA16, TMC4, TMEM126B, TMEM132A, TMEM138, TMEM169, TMEM216, TMEM267, TMEM33, TMEM63C, TNFRSF1A, TOMM20, TOMM7, TOR1B, TOR4A, TPI1, TRAF7, TRAP1, TRAPPC2L, TRIM13, TRIM14, TRIM25, TRIM46, TRIM65, TRIM8, TRMT10C, TSKU, TSLIG1, TSNAX, TSPAN17, TSPYL4, TSR1, TTC33, TTC38, TUBA4A, TUBB2B, TUBE1, TUFM, TUT1, TXNL1, TXNL4A, TXNRD1, TYW1, UAP1L1, UBALD1, UBAP2, UBAP2L, UBE2D3, UBE2D4, UBE2G2, UBE2L3, UBE2M, UBE2Q1, UBQLN4, UCK2, UGDH, UMPS, UNC13B, UQCC1, UQCC6, UQCRH, URB2, USF3, USP3, USP7, UTP15, VARS1, VDAC1, VGF, VPS18, VPS26B, VPS35L, VPS37B, VPS45, VPS72, VWCE, WDR12, WDR74, WDR82, WIZ, XBP1, XPO5, XPO6, XRCC5, YARS1, YBX1, YDJC, YIF1A, YIPF2, YME1L1, YRDC, YTHDF1, YTHDF2, YWHAG, YWHAQ, ZBED3, ZBTB12, ZBTB21, ZBTB7B, ZC3H7B, ZDHHC9, ZFAND5, ZFP14, ZFP62, ZFP69B, ZFP91, ZIK1, ZKSCAN1, ZMIZ1, ZMIZ2, ZMPSTE24, ZNF114, ZNF135, ZNF142, ZNF146, ZNF250, ZNF3, ZNF35, ZNF362, ZNF444, ZNF480, ZNF524, ZNF544, ZNF561, ZNF566, ZNF580, ZNF581, ZNF598, ZNF605, ZNF606, ZNF616, ZNF652, ZNF7, ZNF768, ZNF770, ZNF771, ZNF793, ZNF8, ZNF805, ZNF813, ZNF814, ZNF865, ZNHIT6, ZNRF3, ZP3, ZPR1, ZSCAN2, ZUP1

Column: ppat.1006668.s012.xlsx-VoomSeparateCB_DEG_mclust_merge-Gene_Symbol
Caption: then merged into four general patterns of behavior using hierarchical clustering (Fig 7A and **S3 Table**)  Expression Profiling.Counts were normalized separately for the two experiments (shEP400 and shMYCL) using “voom” from the R/Bioconductor package limma (VoomSeparate) then corrected for batch effect using ComBat (CB). DEG refers to genes that were differentially expressed with Padj < 0.001 in all comparisons (shEP400-2, shEP400-3 and shMYCL relative to shScr). BETA3 represents 951 genes downregulated by shEP400 and shMYCL and identified by ChIP-seq of ST, MAX and EP400. Genes were clustered using model-based clustering (mclust) and merged into larger patterns using hierarchical clustering (hmcl). Gene Ontology (GO) term enrichment is presented in files labeled GO. Files #3 and #6 provide the full mapping between cluster numbers and genes for DEG and BETA3, respectively.VoomSeparateCB_DEG_hmcl_GOVoomSeparateCB_DEG_mclust_GOVoomSeparateCB_DEG_mclust_mergeVoomSeparateCB_BETA3_hmcl_GOVoomSeparateCB_BETA3_mclust_GOVoomSeparateCB_BETA3_mclust_mer(XLSX)  Click here for additional data file
Genes (2088): AACS, AASDHPPT, AASS, ABAT, ABCA5, ABCA7, ABCC4, ABCD2, ABCE1, ABCF2, ABHD15, ABR, ACADSB, ACCS, ACKR1, ACO1, ACP3, ACP6, ACSL4, ACTG1, ACTL8, ACTR3, ACTR6, ACVR1, ACVR1C, ACVR2A, ADAD1, ADAM12, ADAM15, ADAM23, ADAMTS13, ADAMTS17, ADAMTS2, ADAMTS3, ADAMTS4, ADAMTS5, ADAMTS8, ADAMTSL3, ADAR, ADAT3, ADCY7, ADGRA2, ADGRB2, ADGRB3, ADGRG6, ADGRL2, ADIRF, ADISSP, ADM2, ADORA1, ADRA2A, AEBP1, AEBP2, AFF3, AFMID, AGK, AGO4, AGPAT4, AHNAK2, AIF1L, AIG1, AIMP2, AIRIM, AJAP1, AK2, AK5, AK8, AKAP12, AKAP19, AKAP3, AKAP8, AKNAD1, AKR1C3, AKT1, AKT1S1, ALAS1, ALDH18A1, ALDH1B1, ALDH1L2, ALDH2, ALDH5A1, ALG10, ALG3, ALKBH2, ALKBH8, ALX3, AMDHD1, AMER3, AMIGO3, AMOTL2, AMPH, ANAPC13, ANAPC4, ANK2, ANKRD24, ANKRD33B, ANKRD35, ANKRD46, ANKRD52, ANO9, ANOS1, ANTXR1, ANXA11, ANXA4, AP1AR, AP1G2, AP1S2, AP5B1, APBA1, APBA2, APCDD1, APLF, APP, ARF1, ARHGAP10, ARHGAP28, ARHGAP29, ARHGAP39, ARHGAP6, ARHGAP9, ARHGDIG, ARHGEF17, ARHGEF28, ARHGEF37, ARHGEF5, ARHGEF7, ARID5B, ARL1, ARL8A, ARL8B, ARLN, ARMC6, ARMC9, ARMH4, ARSA, ARSG, ARSJ, ART5, ASAP3, ASF1A, ASF1B, ASPNAT, ASS1, ATAD1, ATAD3B, ATF6B, ATL1, ATOH7, ATP1A1, ATP1A3, ATP5F1B, ATP6V0E1, ATP6V1A, ATP6V1C1, ATP6V1D, ATP8B2, ATP9A, B4GALNT1, B4GALNT3, B4GALT1, B4GALT3, BAALC, BACE2, BACH2, BAG1, BAG2, BAHCC1, BARD1, BASP1, BBS4, BCL11A, BCL6, BCL7A, BCORL1, BDKRB2, BEGAIN, BEND4, BEND6, BEST3, BICC1, BICDL1, BID, BIK, BKGD, BLCAP, BLOC1S2, BLVRB, BMAL1, BMERB1, BMF, BMP4, BMP7, BOC, BOLA3, BOP1, BORCS7, BPNT1, BRD2, BRME1, BROX, BRSK1, BTBD2, BTBD8, BTN2A2, BTN3A1, BTN3A2, BTNL9, BUB3, BYSL, C10orf90, C17orf75, C1QBP, C1QTNF1, C1QTNF6, C1orf115, C1orf216, C21orf58, C21orf91, C2CD4C, C3orf18, C4orf36, C6orf141, C7orf57, CA10, CA8, CA9, CABLES1, CACNA2D2, CACNG4, CADM2, CADM3, CADPS, CADPS2, CALB1, CALCB, CALCOCO2, CALM1, CALY, CAMK2A, CAP1, CAPN1, CAPN14, CAPN5, CARD10, CASP3, CASP4, CASP6, CASP7, CASZ1, CAVIN1, CBLN1, CBLN2, CBS, CBX2, CBX8, CCDC110, CCDC117, CCDC136, CCDC149, CCDC15, CCDC181, CCDC191, CCDC25, CCDC3, CCDC34, CCDC51, CCDC69, CCDC71L, CCDC74A, CCDC74B, CCDC85A, CCDC92, CCER2, CCL19, CCM2L, CCN1, CCN2, CCNA1, CCNC, CCNE1, CCNE2, CCNO, CCT5, CCT6A, CCT8, CCZ1B, CD109, CD164, CD200, CD248, CD276, CD47, CD8B, CDC14B, CDC20B, CDC42, CDC42BPG, CDC42EP3, CDC50B, CDCA7, CDCA7L, CDH18, CDH20, CDH3, CDH7, CDK2, CDK4, CDK5R1, CDKL2, CDKN2D, CDS2, CEBPA, CELF4, CEMIP, CENPN, CENPW, CEP126, CEP19, CERS4, CETN2, CFAP119, CFAP184, CFAP20DC, CFAP300, CFAP43, CFAP90, CHAC1, CHAC2, CHD5, CHD7, CHERP, CHKA, CHMP4C, CHMP5, CHN1, CHODL, CHPT1, CHRDL1, CHRM4, CHRNA3, CHRNB1, CHST2, CHST8, CHST9, CHSY3, CIMAP3, CIMIP2C, CISH, CKLF, CKS1B, CLCN4, CLDN5, CLDN7, CLDN9, CLIC2, CLIP2, CLK2, CLMN, CLN8, CLNS1A, CLPX, CLSPN, CLVS2, CLYBL, CMIP, CMSS1, CMTR2, CNGA1, CNN3, CNNM1, CNPY1, CNPY4, CNRIP1, CNTN1, CNTN4, CNTNAP2, CNTNAP3, COA4, COA6, COBL, COCH, COL11A1, COL14A1, COL1A2, COL22A1, COL4A4, COL4A5, COL9A3, COMMD10, COMMD2, COMMD8, COPS8, COX20, CPE, CPM, CPNE2, CPNE3, CPNE4, CPNE6, CPNE8, CPT1A, CPVL, CPXM1, CRABP1, CREB3L2, CREG1, CRIP2, CRIPT, CRISP2, CRISPLD1, CRISPLD2, CRLS1, CRPPA, CRYL1, CRYM, CSDE1, CSNK1G2, CSTF2T, CSTF3, CTNNA1, CTNNA2, CTSB, CTSC, CTSF, CTSH, CTSV, CUL7, CUX2, CWH43, CXADR, CXCL12, CYB561, CYP1B1, CYP26B1, CYP2J2, CYP4F12, CYP4F3, CYP51A1, CYRIA, CYTIP, CYYR1, DAB2IP, DAGLA, DAPK1, DBNDD1, DCAF12L2, DCAF13, DCAF6, DCBLD1, DCDC1, DCLK1, DCN, DCP2, DCUN1D5, DDAH1, DDAH2, DDB1, DDN, DDR1, DDX21, DDX3Y, DENND2A, DENND2B, DENND3, DENR, DEPDC7, DEPP1, DESI1, DESI2, DGAT2, DGCR2, DGKB, DHCR24, DHRS1, DHX33, DHX37, DIO2, DIPK1B, DIRAS1, DLAT, DLG3, DLGAP4, DLGAP5, DLK2, DLL1, DLL4, DLX3, DLX4, DLX5, DMWD, DNAAF11, DNAAF2, DNAAF3, DNAH3, DNAH7, DNAI7, DNAJA2, DNAJA3, DNAJA4, DNAJB12, DNAJC1, DNAJC11, DNAJC12, DNAJC15, DNER, DNM1, DNM3, DOCK11, DOCK3, DOCK5, DOK4, DPH2, DPH5, DPM3, DPP10, DPY19L1, DPYSL2, DPYSL3, DPYSL5, DRC10, DRC11, DRGX, DSC2, DSG2, DSP, DTD1, DTL, DTNA, DTX1, DUSP15, DUSP16, DUSP2, DUSP22, DUSP8, DYNC1I1, DYNLL2, DYRK1B, DYTN, DZIP1, DZIP1L, E2F2, E2F4, EAF1, EBF4, ECE2, ECHDC3, EDA, EDIL3, EEIG1, EFCAB13, EFHC1, EFNA3, EFNB1, EHD1, EHD3, EHD4, EHMT2, EIF1AX, EIF1AY, EIF2B5, EIF3J, EIF4A2, EIF4E, EIF4E3, EIF4G1, EIF5A, EIF5A2, ELAVL3, ELK1, ELK3, ELL2, ELOVL6, EMILIN2, EMP3, ENC1, ENOX2, ENPEP, ENPP1, ENTR1, ENTREP3, EPB41, EPB41L2, EPDR1, EPHA4, EPHB1, EPHB2, EPHB6, EPHX1, EPHX4, EPS8, ERBB3, ERFE, ERICH2, ERICH5, ERLEC1, ERO1B, ESAM, ESPNL, ESRP1, ESRRA, ESRRB, ESS2, ESYT1, ETF1, ETS1, ETS2, ETV5, ETV6, ETV7, EXOC3L1, EXOSC2, EXOSC4, EXPH5, EXTL3, EYA2, EZH2, F11R, F2R, F3, F8, FAAH, FABP5, FADS1, FADS3, FAHD1, FAHD2A, FAM107B, FAM110C, FAM111A, FAM111B, FAM114A1, FAM124A, FAM161B, FAM162A, FAM169A, FAM171A1, FAM216A, FAM229B, FAM24B, FAM43A, FAM89A, FANCI, FARP1, FARSA, FARSB, FAS, FASTKD1, FASTKD2, FAT1, FBF1, FBLN1, FBN2, FBN3, FBXL2, FBXL7, FBXO15, FBXO22, FCGBP, FCGRT, FCHSD2, FERMT2, FEZ1, FGD3, FGD4, FGF12, FGF13, FGF14, FGF2, FGF5, FGF9, FGFR1, FGFR2, FGFR3, FHAD1, FHL1, FIGN, FKBP10, FKBP4, FKBP7, FKBP9, FLAD1, FLNA, FLRT2, FLT4, FLVCR1, FMNL3, FMO4, FN1, FNDC3B, FNDC5, FOXD1, FOXE1, FOXF2, FOXJ1, FOXN4, FOXO1, FOXP2, FOXQ1, FRAS1, FRMD4A, FRRS1, FST, FSTL5, FTL, FURIN, FUT1, FXYD6, FZD3, FZD5, FZD6, FZD7, FZD8, FZD9, G3BP1, GAB2, GABBR1, GABRG1, GABRQ, GALK1, GALNT10, GALNT14, GALNT3, GAP43, GAS1, GATA6, GATM, GBA2, GCNT1, GCNT2, GDF11, GDPD1, GDPD5, GEMIN5, GET1, GFM1, GFM2, GFRA1, GGH, GGPS1, GHR, GINS3, GJB2, GJD2, GLDC, GLI2, GLIPR2, GLRA3, GLUL, GM2A, GMIP, GNAI1, GNB4, GNG11, GNL3, GNMT, GOLM1, GOLM2, GPATCH4, GPD1, GPHN, GPI, GPNMB, GPR137B, GPR160, GPR162, GPR176, GPR19, GPR27, GPR37, GPR6, GPR62, GPR78, GPT2, GREB1, GRID2IP, GRIK3, GRIN2A, GRINA, GRK3, GRK5, GRM4, GRM8, GRPEL1, GRPEL2, GRWD1, GSN, GSPT1, GSTP1, GTF2F2, GTPBP4, GYG1, H1-0, H2AZ2, H2BC12, H2BC9, HACD1, HAND2, HBEGF, HDAC11, HDAC7, HECW1, HERC5, HERC6, HERPUD1, HEXIM1, HEY1, HFM1, HGF, HHAT, HIF3A, HIVEP2, HK1, HK2, HLX, HMGXB3, HMOX1, HMSD, HMX1, HOMEZ, HOXA11, HOXA13, HOXA2, HPCAL1, HPDL, HPGD, HPSE, HR, HROB, HS3ST3A1, HS6ST1, HS6ST3, HSD11B2, HSD17B11, HSD17B13, HSD17B6, HSP90AB1, HSPA4, HSPD1, HSPE1, HTATIP2, HTR1D, HUNK, HYDIN, IARS1, IBA57, ICA1, ICA1L, IFI30, IFNGR2, IFRD2, IFT22, IFT54, IFTAP, IGDCC3, IGFBP3, IGFBP4, IGFBPL1, IGSF10, IGSF8, IKZF2, IL10RA, IL11RA, IL12RB2, IL13RA1, IL17RD, IL18BP, IL18R1, IL1RAP, IL21R, IL22RA1, IL6ST, ILDR1, IMPA2, IMPDH2, INA, INHBE, INSRR, INTS6L, IPO4, IQGAP1, IQGAP2, IQSEC1, IREB2, IRF2BPL, IRS2, IRX3, IRX5, ISCU, ISOC2, IST1, ITGA2, ITGA2B, ITGA6, ITGB3, ITM2C, ITPR2, ITPRIP, JADE2, JAG1, JAG2, JAKMIP1, JAM2, JAZF1, JPH3, JUN, KCNA3, KCNA4, KCNAB3, KCNB1, KCNH5, KCNIP4, KCNJ12, KCNJ2, KCNK2, KCNMB2, KCNN4, KCNQ2, KCNQ4, KCNS3, KCNT1, KCNT2, KCNV1, KCTD18, KCTD8, KDELR1, KDM4A, KDM5D, KIAA0040, KIAA0930, KIAA1217, KIAA1549L, KIF13A, KIF19, KIF24, KIF26B, KIF3C, KIF5C, KIF7, KIFAP3, KIFC1, KIFC2, KIRREL1, KIT, KITLG, KLF10, KLF13, KLF2, KLF3, KLF5, KLF7, KLF9, KLHDC9, KLHL14, KLHL21, KLHL29, KLHL5, KLRF1, KPNA3, KREMEN1, KRR1, KRT17, KRT20, KRT24, KRT9, KRTCAP2, L3MBTL3, LAD1, LAMA3, LAMA4, LAMA5, LAMC1, LARP6, LARS2, LBH, LBR, LDB3, LDLRAP1, LEF1, LETM1, LFNG, LGALS7B, LGALSL, LGR4, LIFR, LIMD1, LIPA, LITAF, LIX1L, LKAAEAR1, LLGL2, LMCD1, LMF2, LMNA, LMO1, LMO2, LMO4, LMTK1, LONRF3, LPAR1, LPAR2, LPAR3, LPCAT3, LPP, LRAT, LRATD2, LRFN5, LRIG1, LRP10, LRP5, LRRC10B, LRRC3, LRRC4, LRRC43, LRRC56, LRRC8D, LRRN3, LSM14B, LSR, LTBP1, LY6E, LZTFL1, LZTS3, MACIR, MAF, MAFB, MAGED1, MAGEF1, MAGI2, MAK16, MAMLD1, MAMSTR, MAN1C1, MAN2B2, MAP3K5, MAP4, MAPK1, MAPK11, MAPK13, MAPK14, MAPKAPK2, MAPKAPK5, MARCHF1, MARCHF11, MARCHF2, MARCHF5, MARCHF9, MARK1, MARVELD3, MATN2, MATN4, MBLAC2, MBOAT1, MCAM, MCC, MCIDAS, MCRIP2, MCTP1, MCTP2, MDH1B, MED12L, MED28, MEF2C, MEGF6, MET, METTL2A, METTL2B, MEX3A, MFAP2, MFAP3L, MFAP4, MFGE8, MGLL, MGP, MICB, MID2, MIEF1, MIMS2, MINDY3, MIPOL1, MIS12, MITF, MKNK2, MLF2, MMACHC, MMD, MMP11, MND1, MNS1, MOCS1, MOK, MORC4, MPP2, MPP3, MPP7, MRPL10, MRPL17, MRPL21, MRPL3, MRPL30, MRPL37, MRPL42, MRPL43, MRPS23, MRPS30, MRPS35, MRPS7, MRRF, MRTO4, MSANTD4, MSC, MSMO1, MSRA, MTARC1, MTHFD1L, MTNAP1, MTSS1, MTTP, MTUS1, MTX1, MVB12B, MX1, MXD1, MYBBP1A, MYBL1, MYCL, MYH9, MYLK, MYO10, MYO15A, MYO15B, MYO1C, MYO3A, MYO7A, MYOCD, MYRIP, NAA20, NAA25, NAA50, NAAA, NAALAD2, NABP1, NACC1, NAP1L2, NAP1L5, NAPEPLD, NARS1, NARS2, NAT10, NAV2, NAV3, NCALD, NCBP2, NCEH1, NCS1, NDNF, NDRG1, NDRG2, NDST3, NDUFA5, NDUFAF4, NDUFAF8, NDUFV3, NECAP1, NECTIN3, NEDD4L, NELL1, NELL2, NETO1, NEUROD1, NEUROD2, NEUROD6, NFASC, NFE2L3, NFIB, NFIL3, NFKBIZ, NGB, NGEF, NHLH1, NHLRC1, NHP2, NHSL1, NIBAN1, NIBAN2, NIFK, NIM1K, NIP7, NIPAL1, NIPSNAP1, NIPSNAP3A, NKD1, NLE1, NLGN2, NLGN4Y, NLN, NLRP1, NMBR, NME1, NME5, NME7, NMI, NMNAT2, NMU, NOB1, NOC2L, NOC3L, NOL11, NOL4L, NOL6, NOL7, NOL8, NOLC1, NOP14, NOP16, NOP2, NOP58, NOTUM, NOVA1, NOXA1, NPL, NPTX1, NPTX2, NPTXR, NQO1, NR1D2, NR2F2, NRBP2, NRG2, NRG3, NRGN, NRIP3, NRP1, NRSN1, NRXN3, NSA2, NSG1, NSG2, NSUN2, NTHL1, NTN1, NTPCR, NTRK1, NUAK2, NUBP1, NUDT10, NUDT7, NUDT8, NUMA1, NUP62CL, OBSCN, OCA2, OCLN, ODAD2, ODF2L, OLFM1, OLFML2B, OMA1, OPTN, OSBPL5, OSBPL6, OTUD1, OTULINL, OXNAD1, P2RX4, PABIR2, PABPC4L, PACRG, PACSIN1, PADI2, PAFAH1B2, PAICS, PAIP2, PAK1IP1, PAK3, PAK5, PALD1, PALLD, PAQR3, PARD3, PARD3B, PARD6G, PARP8, PARPBP, PATJ, PAX2, PAX9, PBX3, PCBP3, PCDH10, PCDH11X, PCDH17, PCDH20, PCDH7, PCDH9, PCDHA8, PCDHB2, PCDHB9, PCGF5, PCSK4, PCSK5, PCSK6, PCTP, PDCD11, PDCD2L, PDE12, PDE3A, PDE4B, PDE4D, PDGFA, PDHX, PDIA5, PDK1, PDLIM1, PDLIM3, PDSS1, PDZRN4, PEBP1, PEG10, PER3, PERP, PEX5L, PFKFB3, PFKM, PFKP, PGAM1, PGM3, PGM5, PGPEP1, PHB1, PHF1, PHF13, PHF6, PHLDA2, PIAS3, PID1, PIGK, PIK3C2B, PIP5K1B, PITPNM1, PITPNM2, PITX2, PKD1, PKNOX2, PLA2G12A, PLAGL1, PLCB3, PLCG1, PLCL1, PLD1, PLEKHA3, PLEKHG3, PLEKHG4, PLEKHG4B, PLIN2, PLK2, PLK3, PLOD2, PLP2, PLPBP, PLPPR1, PLS1, PLS3, PLSCR1, PLSCR4, PLXNA1, PLXNB1, PLXNC1, PLXND1, PMAIP1, PMP22, PNMA2, PNMA8A, PNPO, POGLUT3, POLE4, POLR1B, POLR1C, POLR1E, POLR1H, POLR2H, POLR2K, POLR3E, POLR3G, POLR3H, POMGNT2, POU3F2, POU3F3, POU4F1, POU4F2, PPA1, PPA2, PPARG, PPARGC1A, PPARGC1B, PPAT, PPFIA2, PPFIA4, PPIC, PPIL1, PPM1H, PPP1R14C, PPP1R16B, PPP1R18, PPP1R1A, PPP1R3C, PPP1R9A, PPP2R3A, PPP4R3B, PPP6R3, PPTC7, PRAME, PRDM13, PRDM5, PRELID1, PRELID3A, PREX1, PRG2, PRICKLE2, PRKAA2, PRKAR2B, PRKCB, PRKCE, PRKG1, PRKG2, PRKN, PRMT1, PRMT3, PRMT5, PRNP, PRODH, PRORP, PRPSAP1, PRR15L, PRR29, PRRG1, PRRG4, PRRT4, PRSS23, PRSS53, PRSS8, PSAT1, PSD3, PSD4, PSEN2, PSMD7, PSPH, PTBP3, PTCD3, PTCH2, PTGES2, PTH2R, PTPN1, PTPN11, PTPN13, PTPN9, PTPRM, PTPRN2, PTPRO, PTPRR, PTPRT, PTTG1IP, PUDP, PURB, PUS1, PUS7, PWP2, PYCR1, PYGO1, PYGO2, QKI, QSOX1, QTMAN, QTRT2, R3HDM2, RAB11FIP3, RAB13, RAB14, RAB15, RAB25, RAB33A, RAB36, RAB39B, RAB3C, RAB3D, RAB4A, RAB6B, RAB7A, RAB9B, RABEPK, RABGGTB, RABL3, RAD23B, RADX, RAI14, RALA, RALGPS2, RAP1GAP, RAP1GAP2, RAP2B, RAPGEF1, RASA1, RASA3, RASD2, RASGEF1C, RASGRP1, RASL10B, RASL11B, RASSF1, RASSF2, RASSF3, RASSF8, RBBP4, RBFOX1, RBFOX3, RBM15B, RBM3, RBMS3, RBP1, RCAN1, RCAN3, RCC1, RCC2, RCN1, RCOR2, RECK, REEP1, RELL1, RELT, RET, RFX2, RGMA, RGMB, RGS11, RGS12, RGS17, RGS4, RGS5, RGS7, RGS9, RHOBTB1, RHOBTB2, RHOU, RHPN2, RILPL1, RIMS1, RIMS4, RIOK2, RIOX2, RIPOR1, RLN2, RMDN1, RMND1, RNASE4, RNASEL, RNF125, RNF128, RNF157, RNF167, RNF20, RNF214, RNF217, RNF44, RNF6, RNFT2, ROBO3, RORA, RORB, RPF2, RPN1, RPRD1A, RPS4Y1, RPS6KA2, RPS6KB1, RRAGD, RRAS, RRAS2, RRM2, RRM2B, RRN3, RRP12, RRP15, RRP1B, RRP9, RRS1, RSL1D1, RSL24D1, RSPO2, RSU1, RTKN, RTN4, RTN4RL1, RUBCN, RUFY1, RUFY3, RUNDC3B, RUNX1, RUNX3, RUSC2, RXRG, S100A1, S1PR3, SALL3, SAMD12, SAMD4B, SAMD9, SASH1, SAXO6, SAYSD1, SBK1, SCAMP1, SCAMP3, SCFD2, SCG2, SCG5, SCGB2A1, SCML2, SCN3B, SCN4B, SCN9A, SCNN1G, SCP2, SCRT2, SDC3, SDC4, SDCBP, SDHB, SDHD, SDR42E1, SDSL, SEC23B, SEH1L, SELENON, SELENOP, SEMA3C, SEMA3F, SEMA4F, SEPHS2, SEPTIN9, SERAC1, SERBP1, SERINC5, SERPINB8, SERPINE2, SERPINH1, SERTAD2, SET, SETD7, SEZ6, SF3A1, SFI1, SFTPD, SFXN1, SFXN4, SGCG, SGMS2, SH2D5, SH3BGRL2, SH3BP4, SH3D19, SH3GL3, SH3KBP1, SHANK1, SHANK3, SHB, SHC1, SHISA8, SHLD2, SHMT2, SIAE, SIGIRR, SIRPA, SKP2, SLC12A7, SLC16A14, SLC16A6, SLC16A9, SLC17A6, SLC1A1, SLC1A4, SLC1A5, SLC22A23, SLC25A1, SLC25A13, SLC25A21, SLC25A24, SLC27A2, SLC2A12, SLC2A13, SLC2A3, SLC2A5, SLC30A2, SLC35A2, SLC35D1, SLC35D2, SLC35F2, SLC36A4, SLC37A1, SLC37A2, SLC37A3, SLC38A1, SLC38A10, SLC39A10, SLC39A13, SLC39A6, SLC39A8, SLC40A1, SLC43A1, SLC43A3, SLC44A2, SLC47A1, SLC4A10, SLC4A2, SLC50A1, SLC51B, SLC5A8, SLC66A3, SLC7A4, SLC7A5, SLC7A8, SLC8B1, SLCO3A1, SLCO4A1, SLCO5A1, SLFN5, SMARCA4, SMIM15, SMIM30, SMIM43, SMOC2, SMPDL3B, SNAP23, SNAP91, SNAPIN, SNCA, SNCB, SNN, SNRK, SNTA1, SNX16, SNX25, SNX33, SNX4, SORBS1, SORBS3, SORCS1, SORL1, SOWAHA, SOX11, SOX2, SOX4, SP110, SPA17, SPACA9, SPART, SPATA17, SPATS2L, SPECC1, SPINK2, SPOCK1, SPOCK3, SPRED1, SPRR1A, SPRY2, SPRYD7, SPSB1, SPTBN4, SQLE, SQOR, SREBF1, SRFBP1, SRSF8, SRXN1, SSB, SSH3, SSTR2, ST13, ST3GAL5, ST3GAL6, ST8SIA1, ST8SIA2, STAMBPL1, STAT5B, STC2, STEAP2, STIM1, STIP1, STK32A, STMN2, STOM, STRAP, STRN3, STXBP6, STYK1, SUCLG2, SUN2, SUPV3L1, SURF6, SUSD4, SV2A, SVIL, SVIP, SVOP, SYAP1, SYCP2L, SYK, SYN2, SYNJ2, SYNPO, SYT3, SYT5, SYT9, TAGLN3, TAMALIN, TAP1, TAP2, TBC1D4, TBL1X, TBL1XR1, TBR1, TBX18, TC2N, TCEA3, TCEAL2, TCEAL5, TCF4, TCHH, TCP10L, TCTN2, TDRD5, TEKT2, TENM2, TENT2, TERF2IP, TESK2, TEX30, TFAP2C, TFAP4, TFCP2L1, TGFA, TGFBR3, TGM7, THBS2, THBS3, THEMIS, THNSL1, THSD4, THSD7A, TIMM13, TIMM44, TIMM50, TIMM8B, TIMM9, TK1, TKT, TLCD3B, TLCD4, TM2D3, TMA16, TMC7, TMCC3, TMEM107, TMEM131L, TMEM132A, TMEM132B, TMEM150C, TMEM151B, TMEM179, TMEM184A, TMEM254, TMEM255B, TMEM267, TMEM33, TMEM45A, TMEM47, TMEM51, TMEM63A, TMEM63C, TMEM65, TMEM69, TMEM74, TMEM98, TMLHE, TMOD1, TMPRSS4, TMPRSS6, TMSB4Y, TNC, TNFAIP1, TNFAIP2, TNFRSF19, TNFRSF1A, TNFRSF21, TNFSF15, TNRC18, TNS1, TNS3, TOB2, TOM1L2, TOMM20, TOMM40, TOR1B, TOR3A, TOR4A, TP53INP2, TP53RK, TPBG, TPM3, TPM4, TPRG1L, TRABD, TRAF3, TRAF7, TRAK1, TRAM1L1, TRAP1, TRAPPC2L, TRIB2, TRIM14, TRIM16, TRIM2, TRIM21, TRIM46, TRIM68, TRIOBP, TRPC3, TRPM3, TSHZ1, TSKU, TSLP, TSNAX, TSPAN12, TSPAN14, TSPAN5, TSPYL5, TSR1, TST, TTC19, TTC21B, TTC38, TUBA1A, TUBB2A, TUBB2B, TUBB3, TUBB6, TUBB8, TUBE1, TUNAR, TUSC1, TVP23B, TXNIP, TXNRD1, TYK2, TYMS, TYW1, UAP1L1, UBAP2, UBE2A, UBE2E2, UBE2G1, UBE2G2, UBE2QL1, UBQLN4, UBTD2, UCK2, UFD1, UNC13B, UNC5B, UNCX, UQCC1, UQCC6, URI1, USH1C, USP16, USP3, USP51, USP53, USP9Y, UST, UTP14A, UTP15, UTRN, UTY, VAMP1, VARS1, VAV3, VDAC1, VGLL4, VMA21, VPS26B, VPS37B, VWA2, VWA5A, VWCE, WASF3, WBP1L, WDFY1, WDR12, WDR3, WDR43, WDR72, WDR74, WDR75, WDR77, WDR90, WFDC2, WHRN, WIF1, WIPF3, WNT4, WNT6, WSCD2, XKR4, XPO5, XPO6, XPR1, XTBD1, XYLT1, YARS1, YBX2, YBX3, YRDC, YTHDF1, ZBTB12, ZBTB42, ZBTB7C, ZC3H15, ZC3H4, ZC4H2, ZCCHC12, ZDHHC13, ZDHHC15, ZDHHC18, ZDHHC2, ZDHHC9, ZFAND1, ZFAND3, ZFAND6, ZFHX2, ZFHX3, ZFHX4, ZFY, ZFYVE9, ZMAT3, ZMIZ1, ZMIZ2, ZMPSTE24, ZMYND11, ZNF135, ZNF175, ZNF195, ZNF239, ZNF285, ZNF286A, ZNF3, ZNF302, ZNF311, ZNF317, ZNF331, ZNF362, ZNF385A, ZNF396, ZNF415, ZNF423, ZNF467, ZNF488, ZNF521, ZNF558, ZNF559, ZNF598, ZNF618, ZNF681, ZNF704, ZNF721, ZNF732, ZNF75D, ZNF76, ZNF805, ZNHIT6, ZP3, ZPR1, ZRANB3, ZSCAN2, ZSWIM5, ZSWIM8, ZUP1, ZWINT, ZXDC, ZYX
